Gene lists read by software from the paper's tables and supplementary files (Rummagene). Names were converted to human gene symbols, whatever the organism studied; row order is not kept.

Genes (25): PLCB2, ADCY9, PRKACA, PLCB3, MAPK3, MAPK9, PLCB4, ADCY2, ADCY1, PRKACB, ADCY5, MAPK10, MAPK8, PLCB1, PRKAR2B, PRKAR1A, ADCY7, ADCY4, ADCY6, ADCY10, ADCY8, ADCY3, MAPK1, PRKAR1B, PRKAR2A
Column: 42003_2024_6272_MOESM2_ESM.pdf-5-Genes; 42003_2024_6272_MOESM2_ESM.pdf-6-Genes; 42003_2024_6272_MOESM2_ESM.pdf-7-Genes

Genes (28): MAPK10, ADCY8, MAPK3, MAPK9, ADCY4, PLCB4, PLCB1, MAPK8, ADCY3, AKT2, PRKAR1B, MAPK1, ADCY1, ADCY5, PLCB2, ADCY7, PRKAR1A, AKT1, PRKAR2B, PLCB3, PRKACA, PRKAR2A, ADCY2, AKT3, ADCY6, PRKACB, ADCY10, ADCY9
Column: 42003_2024_6272_MOESM2_ESM.pdf-5-Ensemble; 42003_2024_6272_MOESM2_ESM.pdf-6-Ensemble

Genes (22): MAP1LC3A, BNIP3, BECN1, ATG2B, MAP1LC3B, PIK3C3, ATG12, ATG9A, ATG4A, SQSTM1, ATG7, ATG14, ATG4B, ULK1, ATG2A, ATG4D, ATG9B, UVRAG, ATG4C, WIPI2, BCL2, ATG10
Column: 42003_2024_6272_MOESM2_ESM.pdf-8-Genes; 42003_2024_6272_MOESM2_ESM.pdf-8-Ensemble; 42003_2024_6272_MOESM2_ESM.pdf-9-Genes; 42003_2024_6272_MOESM2_ESM.pdf-9-Ensemble; 42003_2024_6272_MOESM2_ESM.pdf-10-Genes

Genes (12): VEGFD, CSF1, IL7, IL18, VEGFA, VEGFB, IL15, CXCL12, MIF, FGF2, VEGFC, KITLG
Column: 42003_2024_6272_MOESM2_ESM.pdf-14-Ensemble

Paper: PMC11096330
